Paper: PMC8639754
Source: Rummagene, which extracts columns of genes from supplementary tables. Genes are given as human symbols even where the study used another organism, and not in the table's order.

Column: 41598_2021_2838_MOESM2_ESM.xlsx-Sheet1-Unnamed_2
Caption: Supplementary Information 2
Genes (17): A2M AHSG APOB APOH AZGP1 CFH CLU CP FGG FN1 HPX ITIH1 KLKB1 SERPINA3 SERPINC1 SERPIND1 SERPING1
